Source: Rummagene, which extracts columns of genes from supplementary tables. Genes are given as human symbols even where the study used another organism, and not in the table's order.

Genes (9): AHRR, ALG8, ATP5F1A, DHRS12, ICA1, NDUFAF6, OAS1, PPP1R3B, STYXL1
Column: gkv1099.nxml--Gene_symbol
Caption: growing catalog of GWAS signals is a powerful application for elucidating human transcriptome variation (**2**)  Selected list of personal specific splice junction SNPs linked to GWAS signalsAHRRALG8ATP5A1DHRS12ICA1BRCA1OAS1PPP11R3BSTYXL1

Genes (8): AHRR, ALG8, ATP5F1A, BRCA1, DHRS12, ICA1, OAS1, STYXL1
Column: gkv1099.nxml--GWAS_gene_symbol

Genes (56): ABCA10, AHRR, ALG8, ARPC5L, ATP5F1A, BRI3, BTBD7, C4orf33, CABIN1, CANX, CCDC18, CD80, CDCA2, CDPF1, COX6B1, CPNE1, DDX11, DHRS12, DNAAF5, EIF3E, GSDMB, HEATR3, ICA1, IL21R, IRF5, KMT5A, LAMC1, LARP1B, MARK3, MYO1G, NAE1, NAP1L1, NDUFAF6, NDUFV3, NFKB1, NKAIN3, NUP50, PEX13, PHLPP2, PHYHD1, POLD2, POLE4, PPIL2, RPS14, RPS6, S1PR1, SEC22A, SIDT2, STK4, STYXL1, TBC1D22A, USP6NL, VRK1, ZNF143, ZNF429, ZNF621
Column: supp_gkv1099_nar-02506-n-2015-File010.xlsx-Sheet1-Table_Personal_splice_junctions_linked_to_GWAS_signals
Caption: SUPPLEMENTARY DATA

Genes (44): AHRR, ALG8, BAIAP2L1, BTBD7, C4orf33, CFL1, CHLSN, CLDN14, CPNE1, CRHR1, DMXL1, ICA1, IL16, IPO7, IRF5, LAMC1, LARP1B, MARK3, MYL7, NAP1L1, NFKB1, NUP50, OAS1, OLFML1, OR5B2, PECR, PPARA, PPIL2, PPP1R3B, RALB, RPS14, SBF2, SCAI, SEC22A, SLCO1B3, STK4, STYXL1, TERB1, TEX10, TRAPPC6A, VRK1, ZNF429, ZNF613, ZNF816
Column: supp_gkv1099_nar-02506-n-2015-File010.xlsx-Sheet1-Unnamed_10
Caption: SUPPLEMENTARY DATA

Paper: PMC4678817
